Gene lists read by software from the paper's tables and supplementary files (Rummagene). Names were converted to human gene symbols, whatever the organism studied; row order is not kept.

Genes (798): A2M, ACO1, ACTA1, ACTG1, ACVR1B, ACVR1C, ACVR2A, ACVR2B, ACVRL1, ADAR, ADCYAP1R1, ADIPOQ, ADIPOR1, ADIPOR2, ADM, ADM2, ADRB1, ADRB2, ADRM1, AEN, AGER, AGT, AGTR1, AGTR2, AHNAK, AKT1, AKT2, AKT3, AMHR2, ANGPT1, ANGPT4, ANGPTL1, ANGPTL2, ANGPTL3, ANGPTL4, ANGPTL6, ANGPTL7, ANXA6, AP3B1, APLNR, APOD, APOH, APOM, AR, ARAF, AREG, ARG2, ARRB1, AZGP1, AZU1, B2M, BACH2, BCL10, BCL3, BECN1, BID, BIRC5, BLNK, BMP1, BMP2, BMP3, BMP4, BMP5, BMP6, BMP7, BMPR1A, BMPR1B, BMPR2, BPHL, BPI, BRAF, BRD8, BTC, BTK, C3, C3AR1, C5, C5AR1, C8G, CACYBP, CALCA, CALCRL, CALR, CANX, CARD11, CASP3, CAT, CBL, CBLB, CBLC, CCL1, CCL11, CCL14, CCL16, CCL19, CCL2, CCL20, CCL21, CCL22, CCL24, CCL25, CCL28, CCL5, CCL8, CCN1, CCN2, CCR10, CCR3, CCR5, CCR6, CCR7, CCR9, CCRL2, CD14, CD19, CD1E, CD22, CD244, CD247, CD320, CD3D, CD3E, CD3G, CD4, CD40, CD40LG, CD48, CD72, CD74, CD79A, CD79B, CD81, CD86, CD8A, CD8B, CDC42, CDH1, CELA1, CER1, CHGA, CHGB, CHP2, CHUK, CIITA, CLCF1, CLDN4, CLEC11A, CMKLR1, CMTM3, CMTM4, CMTM6, CMTM7, CMTM8, CNTFR, COLEC12, CR2, CRABP1, CRABP2, CREB1, CRHR2, CRIM1, CRLF1, CRLF3, CSF1, CSF1R, CSF2RA, CSF2RB, CSF3R, CSK, CSPG5, CSRP1, CTF1, CTSB, CTSS, CX3CL1, CX3CR1, CXCL10, CXCL11, CXCL13, CXCL14, CXCL16, CXCL17, CXCL9, CXCR4, CXCR5, CXCR6, CYBB, CYLD, CYSLTR2, DAXX, DCK, DDX17, DES, DHX58, DLL4, DUOX1, DUOX2, EBI3, ECD, ECPAS, EDN1, EDN3, EDNRA, EDNRB, EED, EGFR, EIF2AK2, ELAVL1, ELN, EPOR, ERAP1, ERAP2, EREG, ESM1, ESR1, ESRRA, ESRRG, F2R, F2RL1, FABP2, FABP3, FABP4, FABP5, FABP7, FAM3B, FAM3C, FAM3D, FAS, FASLG, FCER1G, FCGRT, FGF1, FGF11, FGF12, FGF13, FGF7, FGFR1, FGFR2, FGFR3, FGFR4, FGFRL1, FGR, FIGNL2, FLT1, FLT3, FLT3LG, FLT4, FOS, FURIN, FYN, GAL, GCG, GCGR, GDF10, GDF11, GDF15, GDF5, GDNF, GFAP, GHR, GLP1R, GLP2R, GMFB, GMFG, GNAI1, GPHA2, GPI, GPR17, GRAP2, GRB2, GREM1, GRN, GRP, GUCA2A, GZMB, HBEGF, HCK, HDAC1, HDGF, HDGFL3, HFE, HGF, HLA-DMA, HLA-DOB, HMOX1, HNF4A, HNF4G, HRAS, HSP90AA1, HSP90AB1, HSPA1L, HSPA4, HSPA6, HSPA8, HTR3E, ICAM2, IDO1, IFI30, IFIH1, IFITM1, IFNAR1, IFNAR2, IFNGR1, IFNGR2, IFNK, IGF1R, IGF2, IGF2R, IKBKB, IKBKE, IKBKG, IL10, IL10RA, IL11RA, IL12RB1, IL12RB2, IL13RA1, IL15, IL16, IL17B, IL17D, IL17RA, IL17RB, IL17RC, IL17RD, IL17RE, IL18, IL18R1, IL18RAP, IL1A, IL1B, IL1R1, IL1R2, IL1RAP, IL1RN, IL20RA, IL20RB, IL21R, IL22RA1, IL23A, IL23R, IL27, IL27RA, IL2RA, IL2RB, IL2RG, IL33, IL33R, IL34, IL4R, IL6R, IL6ST, IL7, IL7R, ILK, INHBA, INPP5D, INSL5, INSL6, INSR, IREB2, IRF1, IRF3, IRF5, IRF7, IRF9, ISG15, ISG20, ISG20L2, ITGAL, ITGAV, ITGB2, ITK, JAG1, JAG2, JAK1, JAK2, JUN, KCNH2, KDR, KITLG, KL, KLRK1, KNG1, KRAS, LANCL1, LAT, LBP, LCK, LCN1, LCN2, LCP2, LEAP2, LEP, LGMN, LGR4, LGR5, LIF, LIFR, LIMS1, LMBR1, LMBR1L, LRP1, LRSAM1, LTA, LTB, LTB4R, LTBP1, LTBP2, LTBP3, LTBP4, LTBR, LYN, LYZ, MALT1, MAP2K1, MAP3K14, MAP3K8, MAPK1, MAPK14, MAPK3, MAPK8, MARCO, MASP1, MASP2, MAVS, MCHR1, MDK, MET, MIF, MLN, MMP9, MPO, MR1, MSR1, MX2, NAMPT, NCK1, NCK2, NCR3, NDRG1, NEDD4, NENF, NEO1, NFAT5, NFATC1, NFATC2, NFATC3, NFATC4, NFKB1, NFKBIA, NFKBIB, NFKBIE, NFYA, NFYB, NFYC, NGFR, NLRX1, NOD1, NOS1, NOS2, NOX4, NOX5, NPR1, NPR3, NR1D1, NR1D2, NR1H2, NR1H3, NR1H4, NR1I2, NR1I3, NR2C1, NR2C2, NR2E1, NR2F1, NR2F2, NR2F6, NR3C1, NR3C2, NR4A1, NR4A2, NR4A3, NR5A2, NR6A1, NRAS, NRG1, NRG2, NRP1, NRP2, NRTN, NTF3, NUDT6, OGFR, OGN, OPRK1, OSGIN1, OSMR, PAK1, PAK2, PAK3, PAK4, PCSK1, PCSK2, PDCD1, PDF, PDGFA, PDGFB, PDGFC, PDGFD, PDGFRA, PDGFRB, PDGFRL, PDIA2, PDIA3, PDK1, PDYN, PENK, PGF, PGLYRP1, PGRMC2, PI15, PIK3CA, PIK3CB, PIK3CD, PIK3CG, PIK3R1, PIK3R3, PIK3R5, PLAU, PLAUR, PLCG1, PLCG2, PLTP, PLXNA1, PLXNA2, PLXNA4, PLXNB1, PLXNB2, PLXNB3, PLXNC1, PLXND1, PMCH, PML, POMC, PPARA, PPARD, PPARG, PPP3CA, PPP3CB, PPP3CC, PPP4C, PPY, PRDX1, PRDX2, PRF1, PRKCA, PRKCB, PRKCG, PRKCQ, PRLR, PROCR, PRTN3, PSMB8, PSMC1, PSMC2, PSMC3, PSMC4, PSMC5, PSMC6, PSMD1, PSMD10, PSMD11, PSMD13, PSMD14, PSMD2, PSMD3, PSMD4, PSMD5, PSMD6, PSMD7, PSMD8, PSME1, PSME2, PSME3, PTAFR, PTGDR, PTGDS, PTGER1, PTGER2, PTGER3, PTGER4, PTGFR, PTGS2, PTH1R, PTHLH, PTK2, PTK2B, PTN, PTPN11, PTPN6, PTPRC, PTX3, PYY, RABEP1, RABEP2, RAC1, RAC2, RAC3, RARA, RARB, RARG, RASGRP1, RASGRP3, RBP1, RBP2, RBP4, RELA, RELB, RETN, RFX5, RFXANK, RFXAP, RHOA, RIGI, RNASEL, ROBO1, ROBO2, RORA, RORB, RORC, RSAD2, RXFP1, RXRA, RXRB, RXRG, S100A10, S100A11, S100A12, S100A13, S100A14, S100A16, S100A2, S100A8, S100A9, S100B, S100G, S1PR1, S1PR2, SBDS, SCG2, SCTR, SDC1, SDC2, SDC3, SDC4, SEMA3A, SEMA3B, SEMA3C, SEMA3D, SEMA3E, SEMA3F, SEMA3G, SEMA4A, SEMA4B, SEMA4C, SEMA4D, SEMA4F, SEMA4G, SEMA5A, SEMA5B, SEMA6A, SEMA6B, SEMA6C, SEMA6D, SEMA7A, SEPTIN7, SERPIND1, SH2D1A, SH3BP2, SHC1, SHC2, SKIC2, SLC10A2, SLC11A1, SLC22A17, SLC40A1, SLIT1, SLIT2, SLURP1, SOCS1, SOCS3, SORT1, SOS1, SOS2, SP1, SPINK5, SPP1, SRC, SST, SSTR1, SSTR2, STAB2, STAT1, STAT3, STC1, STING1, SYK, SYTL1, TAC1, TACR1, TANK, TAP1, TAP2, TAPBP, TAPBPL, TBK1, TEC, TEK, TFRC, TG, TGFA, TGFB1, TGFB2, TGFB3, TGFBR1, TGFBR2, TGFBR3, THBS1, THPO, THRA, THRB, TIE1, TINAGL1, TK2, TLR2, TLR3, TLR4, TLR7, TMPRSS6, TMSB10, TMSB4Y, TNC, TNF, TNFAIP3, TNFRSF11A, TNFRSF11B, TNFRSF12A, TNFRSF18, TNFRSF19, TNFRSF1A, TNFRSF1B, TNFRSF21, TNFRSF25, TNFRSF4, TNFRSF6B, TNFRSF8, TNFRSF9, TNFSF10, TNFSF11, TNFSF12, TNFSF13, TNFSF14, TNFSF15, TNFSF18, TNFSF8, TOR2A, TPM2, TRAF3, TRIM27, TRPC4AP, TSHB, TUBB3, TXK, TXLNA, TYK2, TYROBP, UBR1, UBXN1, UNC93B1, VAV1, VAV2, VAV3, VDR, VEGFB, VEGFC, VGF, VIM, VIP, VIPR1, VIPR2, WFDC2, WNT5A, XCR1, ZAP70, ZC3HAV1, ZC3HAV1L, ZYX
Column: 12864_2018_5017_MOESM1_ESM.xlsx-CPM_immune_genes-Unnamed_1
Caption: pathway, natural killer cell, antigen processing and presentation, or antimicrobial (shown in Additional file **1**)  List of immune related genes in the colon of 51-h age of dairy calves and the gene list obtained from ImmPort. (XLSX 12419 kb)

Genes (1361): A2M, ABCC4, ACKR1, ACKR3, ACO1, ACTA1, ACTG1, ACVR1B, ACVR1C, ACVR2A, ACVR2B, ACVRL1, ADA2, ADAR, ADCYAP1R1, ADIPOQ, ADIPOR1, ADIPOR2, ADM, ADM2, ADRB1, ADRB2, ADRM1, AEN, AGER, AGRP, AGT, AGTR1, AGTR2, AHNAK, AIMP1, AKT1, AKT2, AKT3, ALB, AMBN, AMELX, AMH, AMHR2, ANGPT1, ANGPT4, ANGPTL1, ANGPTL2, ANGPTL3, ANGPTL4, ANGPTL5, ANGPTL6, ANGPTL7, ANOS1, ANXA6, AP3B1, APLN, APLNR, APOBEC3A, APOBEC3C, APOBEC3F, APOBEC3G, APOBEC3H, APOD, APOH, APOM, AQP9, AR, ARAF, AREG, ARG2, ARRB1, ARTN, AVP, AVPR1A, AVPR1B, AVPR2, AZGP1, AZU1, B2M, BACH2, BCL10, BCL3, BDNF, BECN1, BID, BIRC5, BLNK, BMP1, BMP10, BMP15, BMP2, BMP3, BMP4, BMP5, BMP6, BMP7, BMP8A, BMP8B, BMPR1A, BMPR1B, BMPR2, BPHL, BPI, BPIFA1, BPIFA2, BPIFA3, BPIFB1, BPIFB2, BPIFB3, BPIFB4, BPIFB6, BPIFC, BRAF, BRD8, BST2, BTC, BTK, C3, C3AR1, C5, C5AR1, C5AR2, C8G, CACYBP, CALCA, CALCB, CALCR, CALCRL, CALR, CAMP, CANX, CARD11, CASP3, CAT, CBL, CBLB, CBLC, CCK, CCL1, CCL11, CCL13, CCL14, CCL15, CCL16, CCL17, CCL18, CCL19, CCL2, CCL20, CCL21, CCL22, CCL23, CCL24, CCL25, CCL26, CCL27, CCL28, CCL3, CCL3L1, CCL3L3, CCL4, CCL4L1, CCL4L2, CCL5, CCL7, CCL8, CCN1, CCN2, CCR1, CCR10, CCR3, CCR4, CCR5, CCR6, CCR7, CCR8, CCR9, CCRL2, CD14, CD19, CD1A, CD1B, CD1C, CD1D, CD1E, CD209, CD22, CD244, CD247, CD28, CD320, CD3D, CD3E, CD3G, CD4, CD40, CD40LG, CD48, CD70, CD72, CD74, CD79A, CD79B, CD81, CD86, CD8A, CD8B, CDC42, CDH1, CDK4, CDNF, CELA1, CER1, CETP, CGA, CGB1, CGB2, CGB5, CGB7, CGB8, CHGA, CHGB, CHIT1, CHP2, CHUK, CIITA, CKLF, CLCF1, CLDN4, CLEC11A, CLEC4M, CMA1, CMKLR1, CMTM1, CMTM2, CMTM3, CMTM4, CMTM5, CMTM6, CMTM7, CMTM8, CNTF, CNTFR, COLEC10, COLEC12, CORT, CR2, CRABP1, CRABP2, CREB1, CRH, CRHR1, CRHR2, CRIM1, CRIPTO, CRIPTO3, CRLF1, CRLF2, CRLF3, CRP, CSF1, CSF1R, CSF2, CSF2RA, CSF2RB, CSF3, CSF3R, CSH1, CSH2, CSHL1, CSK, CSPG5, CSRP1, CST4, CTF1, CTLA4, CTSB, CTSE, CTSG, CTSL, CTSS, CX3CL1, CX3CR1, CXCL1, CXCL10, CXCL11, CXCL12, CXCL13, CXCL14, CXCL16, CXCL17, CXCL2, CXCL3, CXCL5, CXCL6, CXCL8, CXCL9, CXCR2, CXCR3, CXCR4, CXCR5, CXCR6, CYBB, CYLD, CYSLTR1, CYSLTR2, DAXX, DCD, DCK, DDX17, DEFA1, DEFA3, DEFA4, DEFA5, DEFA6, DEFB1, DEFB103A, DEFB103B, DEFB104A, DEFB104B, DEFB105A, DEFB105B, DEFB106A, DEFB106B, DEFB107A, DEFB107B, DEFB108B, DEFB110, DEFB112, DEFB113, DEFB114, DEFB115, DEFB116, DEFB118, DEFB119, DEFB121, DEFB123, DEFB124, DEFB125, DEFB126, DEFB127, DEFB128, DEFB129, DEFB130A, DEFB131A, DEFB132, DEFB134, DEFB136, DEFB4B, DES, DHX58, DKK1, DLL4, DMBT1, DUOX1, DUOX2, EBI3, ECD, ECPAS, EDN1, EDN2, EDN3, EDNRA, EDNRB, EED, EGF, EGFR, EIF2AK2, ELANE, ELAVL1, ELN, ENG, EPGN, EPO, EPOR, EPPIN, ERAP1, ERAP2, EREG, ESM1, ESR1, ESR2, ESRRA, ESRRB, ESRRG, F2R, F2RL1, FABP12, FABP2, FABP3, FABP4, FABP5, FABP6, FABP7, FABP9, FAM3B, FAM3C, FAM3D, FAS, FASLG, FCER1G, FCGR2B, FCGR3A, FCGR3B, FCGRT, FCN2, FGA, FGF1, FGF10, FGF11, FGF12, FGF13, FGF14, FGF16, FGF17, FGF18, FGF19, FGF2, FGF20, FGF21, FGF22, FGF23, FGF3, FGF4, FGF5, FGF6, FGF7, FGF8, FGF9, FGFR1, FGFR2, FGFR3, FGFR4, FGFRL1, FGR, FIGNL2, FLT1, FLT3, FLT3LG, FLT4, FOS, FPR1, FPR2, FSHB, FSHR, FURIN, FYN, GAL, GALP, GALR2, GALR3, GAST, GBP2, GCG, GCGR, GDF1, GDF10, GDF11, GDF15, GDF2, GDF3, GDF5, GDF6, GDF7, GDF9, GDNF, GFAP, GH1, GH2, GHR, GHRH, GHRHR, GHRL, GHSR, GIP, GIPR, GKN1, GLP1R, GLP2R, GMFB, GMFG, GNAI1, GNLY, GNRH1, GNRH2, GNRHR, GPER1, GPHA2, GPHB5, GPI, GPR17, GPR32, GPR33, GRAP2, GRB2, GREM1, GREM2, GRK2, GRN, GRP, GSK3B, GUCA2A, GZMB, HAMP, HBEGF, HCK, HCST, HDAC1, HDGF, HDGFL3, HFE, HGF, HJV, HLA-A, HLA-B, HLA-C, HLA-DMA, HLA-DMB, HLA-DOA, HLA-DOB, HLA-DPA1, HLA-DPB1, HLA-DQA1, HLA-DQA2, HLA-DQB1, HLA-DRA, HLA-DRB1, HLA-DRB3, HLA-DRB4, HLA-DRB5, HLA-E, HLA-F, HLA-G, HMGB1, HMOX1, HNF4A, HNF4G, HRAS, HRG, HSP90AA1, HSP90AB1, HSPA1A, HSPA1B, HSPA1L, HSPA2, HSPA4, HSPA5, HSPA6, HSPA8, HTN1, HTN3, HTR1A, HTR3A, HTR3B, HTR3C, HTR3D, HTR3E, IAPP, ICAM1, ICAM2, ICOS, IDO1, IFI30, IFIH1, IFITM1, IFNA1, IFNA10, IFNA13, IFNA14, IFNA16, IFNA17, IFNA2, IFNA21, IFNA4, IFNA5, IFNA6, IFNA7, IFNA8, IFNAR1, IFNAR2, IFNB1, IFNE, IFNG, IFNGR1, IFNGR2, IFNK, IFNL1, IFNL2, IFNL3, IFNLR1, IFNW1, IGF1, IGF1R, IGF2, IGF2R, IGH, IGK, IGL, IKBKB, IKBKE, IKBKG, IL10, IL10RA, IL10RB, IL11, IL11RA, IL12A, IL12B, IL12RB1, IL12RB2, IL13, IL13RA1, IL13RA2, IL15, IL15RA, IL16, IL17A, IL17B, IL17C, IL17D, IL17F, IL17RA, IL17RB, IL17RC, IL17RD, IL17RE, IL18, IL18R1, IL18RAP, IL19, IL1A, IL1B, IL1R1, IL1R2, IL1RAP, IL1RN, IL2, IL20, IL20RA, IL20RB, IL21, IL21R, IL22, IL22RA1, IL22RA2, IL23A, IL23R, IL24, IL25, IL26, IL27, IL27RA, IL2RA, IL2RB, IL2RG, IL3, IL31, IL31RA, IL32, IL33, IL33R, IL34, IL36A, IL36B, IL36G, IL36R, IL36RN, IL37, IL38, IL3RA, IL4, IL4R, IL5, IL5RA, IL6, IL6R, IL6ST, IL7, IL7R, IL9, IL9R, ILK, INHA, INHBA, INHBB, INHBC, INHBE, INPP5D, INS, INS-IGF2, INSL3, INSL4, INSL5, INSL6, INSR, IREB2, IRF1, IRF3, IRF5, IRF7, IRF9, ISG15, ISG20, ISG20L2, ITGAL, ITGAV, ITGB2, ITK, JAG1, JAG2, JAK1, JAK2, JUN, JUND, KCNH2, KDR, KIR2DL1, KIR2DL2, KIR2DL3, KIR2DL4, KIR2DL5A, KIR2DS1, KIR2DS3, KIR2DS4, KIR2DS5, KIR3DL1, KIR3DL2, KIR3DL3, KITLG, KL, KLKB1, KLRC1, KLRC2, KLRC3, KLRC4, KLRD1, KLRK1, KNG1, KRAS, LACRT, LALBA, LANCL1, LAT, LBP, LCK, LCN1, LCN10, LCN12, LCN15, LCN2, LCN6, LCN8, LCN9, LCNL1, LCP2, LEAP2, LECT2, LEFTY1, LEFTY2, LEP, LEPR, LGMN, LGR4, LGR5, LGR6, LHB, LHCGR, LIF, LIFR, LILRB3, LIMS1, LMBR1, LMBR1L, LOC102724971, LOC105379528, LPA, LRP1, LRSAM1, LTA, LTB, LTB4R, LTB4R2, LTBP1, LTBP2, LTBP3, LTBP4, LTBR, LTF, LYN, LYZ, MALT1, MANF, MAP2K1, MAP2K2, MAP3K14, MAP3K8, MAPK1, MAPK14, MAPK3, MAPK8, MAPT, MARCO, MASP1, MASP2, MAVS, MBL2, MC1R, MC2R, MC3R, MC4R, MCHR1, MCHR2, MDK, MET, MIA, MICA, MICB, MIF, MLN, MLNR, MMP12, MMP9, MPL, MPO, MR1, MSR1, MSTN, MTNR1A, MTNR1B, MUC4, MUC5AC, MX1, MX2, MYDGF, NAMPT, NCK1, NCK2, NCOR2, NCR1, NCR2, NCR3, NDP, NDRG1, NEDD4, NENF, NEO1, NFAT5, NFATC1, NFATC2, NFATC3, NFATC4, NFKB1, NFKBIA, NFKBIB, NFKBIE, NFKBIZ, NFYA, NFYB, NFYC, NGF, NGFR, NLRX1, NMB, NMBR, NOD1, NOD2, NODAL, NOS1, NOS2, NOX1, NOX3, NOX4, NOX5, NPFF, NPPA, NPPB, NPPC, NPR1, NPR3, NPY, NR0B1, NR0B2, NR1D1, NR1D2, NR1H2, NR1H3, NR1H4, NR1I2, NR1I3, NR2C1, NR2C2, NR2E1, NR2E3, NR2F1, NR2F2, NR2F6, NR3C1, NR3C2, NR4A1, NR4A2, NR4A3, NR5A1, NR5A2, NR6A1, NRAS, NRG1, NRG2, NRG3, NRG4, NRP1, NRP2, NRTN, NTF3, NTF4, NTS, NUDT6, OAS1, OASL, OBP2A, OBP2B, OGFR, OGN, OLR1, OPRD1, OPRK1, OPRL1, OPRM1, ORM1, ORM2, OSGIN1, OSM, OSMR, OSTN, OXT, OXTR, PAEP, PAK1, PAK2, PAK3, PAK4, PAK5, PAK6, PCSK1, PCSK2, PDCD1, PDF, PDGFA, PDGFB, PDGFC, PDGFD, PDGFRA, PDGFRB, PDGFRL, PDIA2, PDIA3, PDK1, PDYN, PENK, PF4, PF4V1, PGC, PGF, PGLYRP1, PGLYRP2, PGLYRP3, PGLYRP4, PGR, PGRMC2, PI15, PI3, PIK3CA, PIK3CB, PIK3CD, PIK3CG, PIK3R1, PIK3R2, PIK3R3, PIK3R5, PLA2G2A, PLAAT4, PLAU, PLAUR, PLCG1, PLCG2, PLSCR1, PLTP, PLXNA1, PLXNA2, PLXNA3, PLXNA4, PLXNB1, PLXNB2, PLXNB3, PLXNC1, PLXND1, PMCH, PML, PMP2, PNOC, POMC, PPARA, PPARD, PPARG, PPBP, PPIA, PPP3CA, PPP3CB, PPP3CC, PPP3R1, PPP3R2, PPP4C, PPY, PRDX1, PRDX2, PRF1, PRKCA, PRKCB, PRKCG, PRKCQ, PRL, PRLH, PRLHR, PRLR, PROC, PROCR, PROK1, PROK2, PRTN3, PSMB8, PSMC1, PSMC2, PSMC3, PSMC4, PSMC5, PSMC6, PSMD1, PSMD10, PSMD11, PSMD13, PSMD14, PSMD2, PSMD3, PSMD4, PSMD5, PSMD6, PSMD7, PSMD8, PSME1, PSME2, PSME3, PSPN, PTAFR, PTGDR, PTGDR2, PTGDS, PTGER1, PTGER2, PTGER3, PTGER4, PTGFR, PTGS2, PTH, PTH1R, PTH2, PTH2R, PTHLH, PTK2, PTK2B, PTN, PTPN11, PTPN6, PTPRC, PTX3, PYY, QRFP, R3HDML, RABEP1, RABEP2, RAC1, RAC2, RAC3, RAET1E, RAET1G, RAET1L, RAF1, RARA, RARB, RARG, RASGRP1, RASGRP3, RBP1, RBP2, RBP4, RBP5, RBP7, REG1A, REG3G, RELA, RELB, RETN, RETNLB, RFX5, RFXANK, RFXAP, RHOA, RIGI, RLN1, RLN2, RLN3, RNASE2, RNASE3, RNASE7, RNASEL, ROBO1, ROBO2, ROBO3, RORA, RORB, RORC, RSAD2, RXFP1, RXFP2, RXFP3, RXRA, RXRB, RXRG, S100A1, S100A10, S100A11, S100A12, S100A13, S100A14, S100A16, S100A2, S100A3, S100A5, S100A6, S100A7, S100A7A, S100A8, S100A9, S100B, S100G, S100P, S100Z, S1PR1, S1PR2, SAA1, SAA2, SBDS, SCG2, SCGB3A1, SCT, SCTR, SDC1, SDC2, SDC3, SDC4, SECTM1, SEMA3A, SEMA3B, SEMA3C, SEMA3D, SEMA3E, SEMA3F, SEMA3G, SEMA4A, SEMA4B, SEMA4C, SEMA4D, SEMA4F, SEMA4G, SEMA5A, SEMA5B, SEMA6A, SEMA6B, SEMA6C, SEMA6D, SEMA7A, SEMG1, SEMG2, SERPINA3, SERPIND1, SFTPA1, SFTPA2, SFTPD, SH2D1A, SH2D1B, SH3BP2, SHC1, SHC2, SHC3, SHC4, SKIC2, SLC10A2, SLC11A1, SLC22A17, SLC29A3, SLC40A1, SLIT1, SLIT2, SLPI, SLURP1, SOCS1, SOCS3, SOD1, SORT1, SOS1, SOS2, SP1, SPAG11A, SPAG11B, SPINK5, SPP1, SRC, SST, SSTR1, SSTR2, SSTR5, STAB2, STAT1, STAT3, STC1, STC2, STING1, SYK, SYTL1, TAC1, TACR1, TAFA1, TAFA2, TAFA3, TAFA4, TAFA5, TANK, TAP1, TAP2, TAPBP, TAPBPL, TBK1, TCF7L2, TCHHL1, TEC, TEK, TFR2, TFRC, TG, TGFA, TGFB1, TGFB2, TGFB3, TGFBR1, TGFBR2, TGFBR3, THBS1, THPO, THRA, THRB, TIE1, TINAGL1, TK2, TKFC, TLR1, TLR2, TLR3, TLR4, TLR7, TLR8, TMPRSS6, TMSB10, TMSB15A, TMSB15B, TMSB4X, TMSB4Y, TNC, TNF, TNFAIP3, TNFRSF10A, TNFRSF10B, TNFRSF10C, TNFRSF10D, TNFRSF11A, TNFRSF11B, TNFRSF12A, TNFRSF13B, TNFRSF13C, TNFRSF14, TNFRSF17, TNFRSF18, TNFRSF19, TNFRSF1A, TNFRSF1B, TNFRSF21, TNFRSF25, TNFRSF4, TNFRSF6B, TNFRSF8, TNFRSF9, TNFSF10, TNFSF11, TNFSF12, TNFSF13, TNFSF13B, TNFSF14, TNFSF15, TNFSF18, TNFSF4, TNFSF8, TNFSF9, TOR2A, TPM2, TPT1, TRAF3, TRH, TRHR, TRIM22, TRIM27, TRIM5, TRPC4AP, TSHB, TSHR, TSLP, TUBB3, TXK, TXLNA, TYK2, TYMP, TYROBP, UBR1, UBXN1, UCN, UCN2, UCN3, ULBP1, ULBP2, ULBP3, UMODL1, UNC93B1, UTS2, UTS2B, VAV1, VAV2, VAV3, VCAM1, VDR, VEGFA, VEGFB, VEGFC, VEGFD, VGF, VIM, VIP, VIPR1, VIPR2, VTN, WFDC2, WFIKKN1, WNT5A, XCL1, XCL2, XCR1, ZAP70, ZC3HAV1, ZC3HAV1L, ZYX
Column: 12864_2018_5017_MOESM1_ESM.xlsx-ImmPort-Gene_list_obtained_from_ImmPort

Paper: PMC6114731
